Paper: PMC5928627
Source: Rummagene, which extracts columns of genes from supplementary tables. Genes are given as human symbols even where the study used another organism, and not in the table's order.

Column: mmr-17-05-6456.nxml--DEG
Caption: criterion of |CC|>0.98, the co-expressed DE-LNRs and DEGs were screened out. As presented in **Table IV**  The most highly correlated co-expressed DE-LNRs and DEGsVEGFACLDN11ACOT8ATAD2SERPINE1AMER1AXIN2ACVR1ASPNABTB2ATF4FN1ATF3LRFN1CCDC80AASRCCNFPLAUAARSANTXR2COL1A1CDH13BTG1ATOH8
Genes (23): AARS1, ABTB2, ACOT8, ACVR1, AMER1, ANTXR2, ASPN, ATAD2, ATF3, ATF4, ATOH8, AXIN2, BTG1, CCDC80, CCNF, CDH13, CLDN11, COL1A1, FN1, LRFN1, PLAU, SERPINE1, VEGFA
